Paper: PMC9772350
Gene lists read by software from the paper's tables and supplementary files (Rummagene). Names were converted to human gene symbols, whatever the organism studied; row order is not kept.

Column: 41598_2022_26427_MOESM3_ESM.xlsx-Supplementary_Table_S2-21_prognostically_related_DEGs
Caption: constructed, the gene expression matrix of 5000 pretreatment genes was analyzed by WGCNA (Table **S1**)  Supplementary Tables
Genes (18): PAPLN, EVI2B, TAP1, GIMAP7, FAM53B, CD28, FLI1, RASSF2, ZC3H12D, RASGRP2, PTPN7, S1PR4, STAMBPL1, LTA, IL16, FCRLA, CD69, GNG7

Column: 41598_2022_26427_MOESM3_ESM.xlsx-Supplementary_Table_S3-125_DEGs_of_the_intersection_of_three_clusters
Caption: constructed, the gene expression matrix of 5000 pretreatment genes was analyzed by WGCNA (Table **S1**)  Supplementary Tables
Genes (124): CYP4B1, HJURP, ALOX15B, GINS2, PRAME, KIF4A, SUSD2, RRM2, SLC2A1, CCNB1, KIF14, NDC80, EXO1, KIFC1, CDKN3, IGF2BP3, AURKB, SACK1D, ORC1, NEK2, C4BPA, MYBL2, C7, NUF2, CDT1, FOXM1, RACGAP1, VSIG2, DLGAP5, TRIP13, SFTPA2, CDCA2, CEP55, CDK1, KIF11, CD207, SCNN1B, ESPL1, DEPDC1B, KIF18B, PIGR, CHEK1, CDCA8, PBK, NCAPH, ASPM, SPAG5, GTSE1, MAD2L1, CDC20, CENPW, ATP13A4, PGC, TROAP, CDCA3, MCM10, C16orf89, AQP4, SLC22A31, BIRC5, UBE2T, BUB1B, TTK, PIMREG, ANLN, CCNB2, KIF20A, CTSE, CDC45, MELK, SCGB3A2, CIP2A, PLK1, TPX2, SLC26A9, CKAP2L, GGTLC1, HMMR, SFTPD, SFTPA1, SCGB3A1, CTSV, MS4A15, GINS1, RAD54L, NCAPG, AURKA, PRR11, TOP2A, HOPX, CCNA2, CLDN2, SLC22A3, KIF15, CENPF, NEIL3, UBE2C, AGR3, CCNE1, DEPDC1, SCTR, ARHGAP11A, KIF23, SPC25, ZWINT, CDC6, CDCA5, CENPA, FCER1A, RAD51AP1, DSCC1, MTFR2, SKA3, MKI67, SFTPB, CDC25C, NAPSA, CYP2B6, RAD51, KPNA2, BUB1, KIF2C, FOLR1, SKA1

Column: 41598_2022_26427_MOESM3_ESM.xlsx-Supplementary_Table_S4-78_differential_genes_related_to_prognosis
Caption: constructed, the gene expression matrix of 5000 pretreatment genes was analyzed by WGCNA (Table **S1**)  Supplementary Tables
Genes (78): SACK1D, BIRC5, GGTLC1, CDK1, KIF2C, IGF2BP3, CYP4B1, BUB1, ORC1, NDC80, UBE2C, CDCA5, NEIL3, KIF11, SKA1, EXO1, CEP55, PIMREG, CDCA8, KIF4A, CHEK1, TPX2, PRR11, DEPDC1, CCNB1, KIF23, NCAPG, ESPL1, CDC20, KIF14, NCAPH, SLC2A1, AURKB, ASPM, CENPF, RAD51, CDCA3, PBK, SPC25, SPAG5, KPNA2, MAD2L1, HJURP, CDC6, NEK2, UBE2T, CDC45, DLGAP5, MELK, CDT1, MTFR2, CENPA, FOXM1, KIF20A, CDKN3, HMMR, SFTPB, CDC25C, ANLN, SKA3, CKAP2L, RRM2, RACGAP1, GTSE1, PLK1, CTSV, MKI67, C16orf89, CCNB2, DEPDC1B, CCNA2, BUB1B, AURKA, NAPSA, ZWINT, CDCA2, MCM10, ARHGAP11A

Column: 41598_2022_26427_MOESM3_ESM.xlsx-Supplementary_Table_S5-Six_genes_with_the_strongest_correlation_and_coef_value
Caption: constructed, the gene expression matrix of 5000 pretreatment genes was analyzed by WGCNA (Table **S1**)  Supplementary Tables
Genes (6): HMMR, PLK1, CYP4B1, ANLN, SLC2A1, SFTPB
